Source: Rummagene, which extracts columns of genes from supplementary tables. Genes are given as human symbols even where the study used another organism, and not in the table's order.

Genes (6): BRCA1, BRCA2, CHEK2, PALB2, RAD51C, STK11
Column: 13048_2019_560_MOESM1_ESM.docx-0-Germline_mutation_s
Caption: Eighteen of 62 patients (29.0%) had a deleterious germline mutation in the 2**1**  Table S1. Cases with deleterious germline and somatic mutations. (DOCX 22 kb)

Paper: PMC6717355
